Paper: PMC12173340
Gene lists read by software from the paper's tables and supplementary files (Rummagene). Names were converted to human gene symbols, whatever the organism studied; row order is not kept.

Column: medi-104-e42665.nxml-Table_2-Genes
Genes (5): HS3ST1, CYP27A1, EGLN2, STC2, GAPDH

Column: medi-104-e42665-s001.xlsx-320_lactate_metabolism-related-Supplementary_material_1_-_lactate_metabolism-related_and_hypoxia-related_genes
Genes (303): YARS2, LYRM7, PMPCB, HSD17B10, PHKA2, CLPB, PNKD, SLC25A10, NDUFA1, COX15, MRS2, OCRL, STAT2, MRPS22, NDUFB9, PPCS, NFS1, ATPAF2, PRSS12, NDUFA6, PDP1, SUCLA2, NDUFS3, SCO1, ALDOB, LIAS, SLC25A12, HPDL, MT-ND3, PUS1, CDK5, NDUFA10, LONP1, GFM2, MTRFR, FOXRED1, NDUFA9, SQOR, SLC25A3, MTO1, FH, PMPCA, NDUFA8, HAGH, ACAD9, SLC37A4, LARS1, TANGO2, GATC, MRPL12, MPV17, ALDH6A1, TPK1, MT-ND5, FDX2, SLC25A42, DLD, CA5A, NDUFV2, LIPT2, SLC25A21, HADHB, COX16, LYRM4, HIBCH, PPM1B, DLAT, TIMM50, PFKFB2, COA6, NDUFAF1, LDHAL6B, PNPO, NDUFS7, UQCRFS1, GTPBP3, ACTN3, FARS2, COX6A2, COX8A, TIGAR, ATP5F1D, MRPS2, NDUFAF3, NDUFAF8, SLC3A1, BCKDHA, COX11, CYP27A1, LDHB, NGLY1, COQ4, USP18, NDUFA12, POLG, SARS2, MT-ND6, ACAT2, NSUN3, MLYCD, PDHA1, LIG3, HADH, POLG2, IFT56, LDHC, NDUFC2, COX6B1, LDHD, ECHS1, MRPS34, ATP5MK, IBA57, GATD1, AMPD3, CAMKMT, DGUOK, LDHA, MARS1, NDUFA11, SERAC1, PCCA, COQ9, YME1L1, MT-CO1, NDUFB10, PDHB, SFXN4, MECP2, YARS1, GYS2, TK2, NAXE, LIPT1, TSFM, ETHE1, CYC1, EARS2, MT-ATP8, SDHA, NDUFB3, RARS1, RMND1, C1QBP, MRPS16, TP53, PDSS1, POLRMT, VARS2, NDUFB8, FASTKD2, SLC31A1, TWNK, PARK7, GOT2, AMPD2, SLC52A1, NDUFAF6, FBXL4, GATM, PDSS2, MRPS14, NDUFV1, COXFA4, AMPD1, COX10, RNASEH1, NDUFS8, FBP1, TUFM, LDHAL6A, WARS2, DARS2, SLC25A19, MT-CYB, G6PC1, TXN2, NDUFS2, PITRM1, ATP5F1E, PC, TKFC, LETM1, MRPS7, ACAT1, DNM1L, UQCRH, MTFMT, CRAT, SLC25A4, RARS2, ATP5F1A, SDHB, NADK2, UQCC2, COX4I1, PDHX, BCS1L, SCO2, GFER, TMEM70, TRMT10C, TIMM22, UQCRB, KARS1, MRPL44, QRSL1, MT-ATP6, DTYMK, COX5A, MRPS28, MT-ND1, DBT, GATB, RRM2B, TAFAZZIN, HS6ST2, NDUFS6, NDUFA13, TRMU, NARS2, AARS2, UQCRC2, AGK, NDUFAF2, PHKG2, SURF1, SDHD, RYR1, ISCA1, MIPEP, SLC7A7, TIMMDC1, TARS2, BOLA3, SLC25A13, MT-ND4, NDUFAF4, TMEM126B, MPC1, CHCHD10, GLRX5, COQ2, NFU1, PLPBP, DNAJC19, TRNT1, NDUFS1, MT-CO3, ATAD3A, CARS2, HIF1A, MT-ND2, PREPL, PRORP, UQCRQ, AIFM1, PCCB, NAXD, MRPL3, HSPD1, TRMT5, GFM1, NDUFAF5, TYMP, HLCS, COQ8A, NDUFS4, ADAMTS13, HMGCL, SLC25A26, MT-CO2, LARS2, PHKB, LRPPRC, UPB1, COA8, PER2, NDUFB7, ALDH7A1, PNPT1, OGDH, ATPAF1, COX14, PYGL, SUCLG1, COX20, NDUFB11, BCKDHB, MICOS13, ELAC2, ISCU, PNPLA8, HTRA2, NUBPL, UQCC3, PET100, PET117, HADHA, PCK1, MDH2, SOD1, SYNJ1

Column: medi-104-e42665-s001.xlsx-479_hypoxia-related_genes-479_hypoxia-related_genes
Genes (473): EGFR, SHCBP1, CSRP2, TXN, KLF7, CD99, ART1, NEDD4L, GAPDHS, HIF1AN, TGFB1, VHL, EFNA1, BHLHE40, PROK1, TPD52, RIOK3, NT5E, PSMD1, IGFBP3, TUBA1A, ANGPT2, LRP1, FOSL2, SIAH2, PRDX5, BIK, GRHPR, VEGFC, IGF2, PSMA1, ETS1, NOS3, PRKCA, BPI, JMJD6, FN1, HAS1, SLC25A1, PPAT, ENO2, EXT1, PGAM2, HGF, TES, BATF3, ZFP36, PPP1R3C, BTG1, AMPD3, ARNT, CP, MMP13, PSMD11, TH, HIGD1A, SEC61G, PSMB7, PPFIA4, NDRG1, ERRFI1, NOCT, WSB1, CORO1C, CXCR1, EPO, FKBP4, PSMD9, AK3, KDELR3, UBA52, PTGS2, IRS2, PSMD2, GPC3, UBE2D1, PSMD8, PSME2, GPI, PNN, RORA, ANKZF1, PHKG1, IER3, ZNF292, CDKN3, AKAP12, HSPH1, IGFBP1, MRPS17, PNP, WTIP, ANXA1, CASP6, HK2, NFKB1, PSMC3, MYH9, SCARB1, ALDOC, PSMB5, XPNPEP1, TXNIP, AK4, MAP3K1, HACL2, HDAC9, PYGM, ACAT1, PSMA8, PSMA2, TGFBI, ABCB1, LDHB, GAA, LGALS1, PSMC1, MCTS1, IFI27, PLAUR, PSMD10, SEM1, CDKN1A, PSRC1, ELOB, FTL, FLT1, MPI, PKLR, HIF3A, GCK, MT-CO2, SRPX, ALDOA, PSME4, SLC6A16, ENG, VEGFA, VEGFB, ANGPTL4, MAP7D1, LDHC, CA12, RBX1, KIF5A, INSIG1, HYOU1, XRCC6, CAVIN3, PPP1R15A, ANXA2, BGN, PLOD2, MRGBP, PSMC5, FAM162A, PLAC8, CXCL12, RP1, TP53, JUN, SLC2A5, APEX1, EGLN1, ELF3, MET, AJUBA, LOX, GCNT2, GLRX, KLHL24, SLC2A3, ENPEP, PSME3, TFRC, BIRC2, PTGS1, CCN2, EGLN3, SDC3, THBS1, LRP8, CXCR4, SLC25A32, B3GALT6, RPS27A, UBB, NDST2, RRP9, EGR1, TPI1, IDS, SAT1, DCN, BNIP3, CLK1, KRT14, MAD2L2, SLC6A6, BHLHE41, MAP4, KRT18, GPC1, ESRP1, SORL1, HERPUD1, FGF2, PSMB10, HERC3, KIF4A, NOS1, ISG20, PSMD7, VIM, CITED2, PGF, PLAU, COL5A3, PLIN2, PGK2, TPST2, HOXB9, UTP11, IGFBP2, MAFF, LIMD1, SGSM2, UBE2D3, STC2, AK2, HS3ST1, PSMD12, ELOC, TUBB6, CREBBP, TGFB3, CXCR2, FOS, EP300, ELL2, PSMB3, ID2, PSMB8, PPARA, TNFAIP3, LRRC42, PIM2, VPS51, SIRPA, PSMA6, MT-CO1, ATP7A, LDHA, CAV1, EDN1, EGLN2, PSME1, HBP1, RNASEL, SYT7, PDGFA, MRPL15, KDM3A, PSMB2, NR4A1, TFF3, ANLN, BCAN, VLDLR, PGAM1, SIN3A, PGM2, COL5A1, RRAGD, ALDH1A3, P4HA2, PSMF1, DDIT3, DDIT4, PCK1, BACE2, MUC1, ACKR3, TKTL1, SPP1, FOXO3, CDKN1C, MMP7, ADM, ARHGAP5, HMOX1, NAGK, DUSP1, HSP90B1, PSMA3, MRPL13, PDK1, GPC4, KRT19, TGM2, TCEAL1, IGFBP5, HSPD1, HDLBP, PSMB1, SLC37A4, HAP1, FBP1, PSMA5, EPAS1, PAICS, CHST3, LEP, PSMC6, MT2A, PGM1, COL4A5, B4GALNT2, RPL36A, SDC2, STBD1, ANKRD37, FGF3, ATF3, SRSF6, UMPS, UBC, PKM, L1CAM, SELENBP1, PFKP, PAM, NFKB2, CNOT7, PKP1, SLC20A1, UBE2D2, PFKL, TF, DTNA, ARSL, LALBA, CA9, STC1, DR1, LARGE1, PDK3, ICAM1, PSMD4, SERPINE1, YKT6, CTSD, EGF, TMEM45A, FABP5, RELA, POLM, PIM1, ALDH1A1, KIF20A, TGFA, VPS11, XRCC5, MIF, ACOT7, F3, SLC16A2, PSMB6, LONP1, PSMD6, DKC1, ENO3, PDGFB, HILPDA, NFIL3, ENO1, CAVIN1, SLC2A1, THBS2, PSMB11, KDR, BRS3, TEK, MT1E, LXN, PSMC4, TPBG, PSMD3, PSMA7, CDKN1B, CTSV, S100A4, PFKFB3, INHA, PPARGC1A, TIPARP, SULT2B1, ERO1A, EFNA3, KLF6, HMOX2, HIF1A, PRPS1, PSMB4, TUBA1C, PSMA4, PGK1, EDN2, HLA-DQB1, BNIP3L, NSG1, ANGPT1, NR3C1, PFKFB4, DPYSL4, BCL2L2, PSMD13, ITGA5, CCN1, GAPDH, HK1, SLC6A8, HEXA, RBPJ, NCAN, ANG, BCL2L1, HSPA5, NOS2, P4HA1, CCL2, TBPL1, QSOX1, CALD1, GALK1, GYS1, CUL2, CCT6A, CCN5, ODC1, HDAC1, EIF4A3, SERPINB2, IRF6, GBE1, CHCHD2, CHST2, MMP2, ZNRD2, MXI1, ANXA5, ADORA2B, COL5A2, TIMM17A, PNRC1, ALDOB, IL6, NDST1, PSMC2, SLC3A2, CXCL8, PSMB9, SLC16A1, CCNG2, PSMD14, PSMD5, PFKFB1, TAGLN, UGP2, SAP30, SDC4, BCL2, CDK1
